Gene lists read by software from the paper's tables and supplementary files (Rummagene). Names were converted to human gene symbols, whatever the organism studied; row order is not kept.

Genes (174): C8orf44-SGK3, HTR2C, BAK1, SYK, CACNG3, CLDN8, USP36, PHB1, FBXO22, RNF135, PARD3, FLVCR1, CALCR, PRTN3, SMAD4, LRRC47, SLX4, BAG4, NKAP, MRPL42, STOX1, POLR2G, GRIN1, NUP37, FGF10, ZC3H12A, PI16, MYO6, TNFSF4, ATRAID, SPIDR, TPI1, SMAD6, KIF4A, HSD11B2, FBXO5, LAMTOR5, MACF1, KCNS1, CLU, ANAPC11, CYB5R4, TACR1, DUSP18, CYBRD1, A2ML1, SOHLH2, TNNT2, ENPP2, GDPD5, BHMT, IFNA2, MADD, ABAT, SNAP23, RPL28, DACH2, TICRR, KL, NUMB, ADAM17, IKBKE, KRTAP21-2, INPP5K, CDC73, TFAP4, KLF1, ACTN1, GCK, HRK, UNC13B, CAPRIN2, OR2T35, ATP6V0D2, NLRP1, ADAMTS7, ITPKB, ADRA1A, CPE, CA7, ALDH1A2, LBP, TWIST1, TMBIM1, UBR2, CSF1R, MASP1, RPS10, TGFB3, ASIC1, SGPL1, FGFR2, AGER, PADI1, DYNLRB2, PPARGC1A, MAP2K7, HSD17B12, HNF4G, DPP6, ASS1, NDUFS4, LMNA, DOCK2, MAPK13, NDC1, HES7, CASQ2, RANBP6, TRA2B, IGBP1, CALCA, EIF4B, SIRT3, LATS2, ADA, XRCC2, GBX1, CHRNA7, SWAP70, CBR1, SLC14A1, ZEB2, PSMA8, RPL39, HMOX1, PNLIPRP2, NFIC, MYO5A, MUC21, COL14A1, HSPD1, SLC25A31, ZFAND2A, HSP90B1, IER2, NANOS3, OR6C1, LCE1A, NRAS, MDK, RAB36, GAS2L3, HLA-A, SNAPC1, SLC67A2, BAX, BICD1, NFIB, KCNQ1, MYL11, TRIM62, MARK4, DHX36, MAPK9, PRKAG1, FLCN, PSMC6, MTARC1, NF2, DGKI, BLTP3A, MRAP2, ARHGAP40, CD14, ABCC4, ADCY2, ABCG5, FLT1, PTCH1, SLC7A6, RNF20, ROR1, TRIM49D2
Column: pone.0200003.s006.txt--Unnamed_821

Genes (175): SMAD7, CASP10, PRAMEF2, EPHA5, CBR3, TTC8, XPO1, APOA4, HNF1B, BIN1, ZNF91, FCER1A, CALCB, FGFR2, CCL16, ANXA2, OR10R2, DPM3, GFI1, ITGB3BP, BCL10, XDH, EGF, POT1, CIB1, ADAM22, MAPK11, BID, TXNDC2, CLDN16, EFTUD2, CLCA4, TREM1, NIF3L1, FAM89B, RAB23, CD247, UNC13B, TBC1D9B, TIMM50, NRF1, RYR2, MMD, PGLYRP1, TMEM59, KDM6A, CDK1, TOPBP1, EMX1, RIPK1, KCNJ1, DLL4, JAK2, SLC25A38, TTC7B, STK4, ZFP36, TAPBP, PTPRF, SPTA1, UCN2, RHCG, EREG, F7, LINGO3, ELAC2, FZD5, APCS, THRB, ABAT, DHCR24, MYRF, FYN, TP73, PANX1, ATP8A1, ANKH, GTSE1, SKAP2, MSTO1, CHM, PCGF1, HOXB13, RPL5, BCOR, TRIM21, OCRL, GFRA4, PCSK9, C8G, TWIST1, OR1S2, MYO1D, FARSB, BARD1, IL2, RDH14, ARPC1B, NSF, MAX, CABIN1, RPS6KA3, AVP, HIPK2, TAF2, ATP6V0B, CCR4, NUMA1, CRIP2, ACE, CYP26C1, GPR21, LRRK1, FBN1, RAB8A, IFNW1, CDH23, SIM2, CSF2RB, NEDD4, SMAD3, COX11, MOB2, PSME2, ST6GALNAC4, HOXD13, FN1, SLC30A5, CIAO2B, CHST3, ERCC2, TNIK, SLC36A2, ACADVL, AQP1, SLC25A5, RNF8, NTHL1, SIX3, APOA1, TBX4, CCL2, NOS3, ALG6, CENPN, IHO1, RAB38, MAVS, SEMA6A, EDEM2, ANXA5, CCNE1, GPBAR1, NDUFAF2, CSF3, OCSTAMP, TERF2, PSMB4, P2RX7, TPH2, ATP8A2, BST2, SLC7A10, KIF1B, TYW5, GJA1, TXNIP, WDR75, ESRRG, SRGAP2, OR4K5, MARCO, NME2, CLDN20, CCHCR1
Column: pone.0200003.s006.txt--Unnamed_822

Genes (174): EXTL2, S100B, OR2A2, ICAM1, BRSK2, AK1, AGFG1, RNF112, CHRNB2, IRF8, CYP27B1, MRPL16, IFT46, COX6C, RNF111, PRNP, AKT1S1, PPP1R14B, ATP5MK, DYRK4, MTHFD1L, GYS2, KCNH8, ABR, PKNOX1, CHPF, RAD23B, CATSPERG, EVL, H3C4, EZR, NELFB, MNT, SRRT, CHAMP1, ACIN1, SUPT4H1, SERPINB3, BHLHE41, DERL3, RSPO2, DNAJC5, ACVR1B, BARX2, OR6N2, STMN3, TNFRSF9, P2RX4, GNA11, SKP1, PNMA2, ADD2, PTPRC, CD3G, HDAC11, ADAM10, GNAL, UQCC2, ST3GAL1, CXCL13, LSM1, EHD3, GATA6, ATP13A2, RBM33, GIP, FMO1, WNK4, CRABP2, MEOX1, ADAP2, SERPINE2, SPMIP6, ATP8A2, GPR161, EEF2K, ADCYAP1, CIB1, NHERF1, LPAR3, OR51B2, ADGRL3, SLC35B1, CHD3, G3BP1, NUP93, RAP1A, IGFBP2, TSC2, LPAR1, SLC35F6, SLC9A1, RPS19, RPS6KA5, SLC18A3, FOXB1, ADCK1, OAS1, DRD1, WNT1, SPAG9, SNCA, EIF4EBP2, PAQR8, CD247, FZD3, ARL2, PLA2G6, NCOR1, LACRT, MBOAT2, RAD1, PRKN, ALG13, ARNT, POLR1C, ABI3, PDE5A, FGR, RAB26, RASGRP1, PFKL, OSM, WFDC13, TAMALIN, HPS1, PPP1R13L, FXN, RAB1A, ATP6V1H, NR2F6, ZBTB7C, NDUFS7, PLPPR4, SNPH, LIN7B, SNRPD3, CST4, MYDGF, COL7A1, EDN1, ASCL1, EIF2AK2, STXBP5L, PSMB11, CFI, PRKAA1, TRAF2, PIK3CB, EIF2B2, KDM2B, CNOT8, TREML2, ITIH3, MBTD1, STRADB, PLXNB1, RNF220, TMEM102, RNF144A, WNT11, TGM2, RPS3A, RIPK1, UBE2C, TGS1, YAP1, RTN2, NUBP2, RAPGEF3, SIN3A, CALHM2, INPP5K, FCGR1A
Column: pone.0200003.s006.txt--Unnamed_823

Genes (175): BBS1, AKAP9, EBF2, SH3BP5, ARCN1, HMGA1, CD47, RPS6KB1, PINX1, RNF44, SEMA4G, IRAK3, ATP6V1F, LIMA1, NGF, TARDBP, DVL2, DOCK8, SLC25A13, PAXIP1, PLPPR1, PHOX2B, RNF167, NAPSA, PSEN1, ATG7, NCAPG2, LILRA3, PTGS2, ZNF384, HEXB, MRPL39, PDE5A, RLIM, HIF1AN, GRID2, PTGFR, SYN1, SGPP1, MIXL1, CLN6, CDK5RAP3, HSP90AB1, PBK, CDK19, KITLG, RASL12, TMEM88, CTSZ, DOC2B, STAU2, DKK1, CR1, NOS1, ANG, GATA1, GNAI3, PML, ATP6V0A4, PREX1, TWSG1, PLEKHG4B, CRHR2, ADAR, SLC39A3, RACK1, HMGCS2, PAF1, MDH1, SEMA4A, PROCR, CARD11, POLD1, RRN3, OAS2, FBXO38, TBX20, EPHB4, CPEB1, PRKCI, GRIK5, PLOD1, CSF1R, ORC1, ITM2C, APOC3, ATP7A, BECN1, PLPP4, JAKMIP3, AGPAT2, KIF3C, CHRM5, TNFRSF1B, COG4, ANK3, SNAI1, TACR1, IFI16, ASH2L, CYP26C1, MCTS1, CCN2, NDUFV2, OPN4, RNF7, DEFB132, URI1, EDDM3A, PPARG, MYLIP, NR1D1, PTK2B, TEX261, PDZD8, PREX2, NKX2-6, SRC, EPHA10, HMGN3, PDPN, FGD6, AKNA, OPN5, NR4A3, PNOC, NLRC5, RIMS1, UQCR11, NOTO, MFF, MYO1C, DRD1, NME8, NTRK1, PIH1D1, SCT, VPS4B, CNBP, ARAP1, HRAS, WNT10B, SIRT5, CYBRD1, OR13C9, PIGM, MAK, VARS2, ASAH1, PRDX3, MMP2, VTCN1, MKRN1, LPAR3, MAPK8, EVA1B, TWIST1, RTKN, GTF3C4, CXCL8, HES3, RRAGB, PTPN1, BPTF, NLGN1, RIMS4, JPH1, TIMM10B, ADM2, MYOF, GAP43, IER3, AEBP1, BNIP2, NRK
Column: pone.0200003.s006.txt--Unnamed_824

Genes (174): NDUFB8, ACHE, DNAH6, UGP2, CREB3, PDE6D, APOA1, MARCO, RIMS2, SLC2A2, RFC4, HOXA11, RAPGEF2, ATXN1L, SETX, SLC4A5, NPC2, NDUFA3, PLOD3, FANCG, RNF183, OGT, MTOR, PDCD2, NOCT, SP1, SNAI1, EPRS1, APOA2, CALM1, MUL1, CIC, TUBG2, IFNA6, RPLP1, OR10H3, FZD3, SCT, MAP3K4, DCTN5, AVPR1B, AAK1, ZBED1, SFN, UBR3, P2RY12, NBL1, PRPH2, DDX54, SYT8, NSMCE2, RPUSD2, PIK3R5, GRIN2A, IL12RB2, OXCT1, ARHGEF15, P2RX7, LAMTOR5, TSPAN4, VAV2, HSP90B1, CIB1, AMOT, PARD3, PDCD6IP, ADAM8, H1-5, CHMP7, CCND1, GOLGA2, RNF216, CLDN5, MLLT3, TAS2R43, GPX1, SAA1, KCNK5, PDPK1, TNFRSF13C, DLG4, TEKT3, AGL, BCAP29, CBFA2T2, MELTF, ARID3A, HLA-G, BACE2, TRAT1, CFHR5, SQSTM1, APOB, TAX1BP3, CD27, ACTA1, GPR171, KYNU, UQCC3, SLC39A1, CEBPE, SGPL1, ADK, PRKN, PGK1, PDCD5, IL2, CELSR3, HPS4, PRKCE, ITGAL, TULP1, POLR3C, ACBD3, SRF, EZR, PIGQ, PRKCZ, TRAF2, AMBP, FGF13, SPTLC1, NRXN2, KLHL5, TMED2, MICAL2, RNF181, GBX1, SHISA9, GSX2, IL18BP, DSN1, ACTC1, RYR2, HSPB8, ROCK2, CARD9, CNTN5, CXCL12, CXCR2, MLC1, ATP1A2, DAPK1, FADS3, GRB7, CNTN1, ANO1, ABI1, HILPDA, LRIG3, SNX10, DTX1, ASS1, NOTCH4, GLE1, WBP11, KIF26B, NOX5, MYL6B, COX10, DDHD1, TAF1L, BCR, NOTCH2, SEMA5B, ABCD4, IGFBP3, PRDX6, PLK3, PDCL2, ATF2, RASSF5, KAT5, ZNF675
Column: pone.0200003.s006.txt--Unnamed_825

Genes (170): SMO, PLK2, DBF4B, UNC13A, SHH, MRPL46, TLE1, ALDH1A2, SMC6, OGG1, INO80C, ZBTB20, IL10, CERS5, RNF182, PANX2, ZIC3, FGF10, NUP133, CSPG4, ABCC4, FOXH1, SPMAP2, DNAJC10, ODF1, HSP90AB1, SH3YL1, RNF144B, CROCC, POU4F2, PIGT, GPRC5C, RHOT2, PLCG1, LRRTM4, GNG4, OR10G3, RFX2, NEU1, SEC13, UHRF1, MRGPRF, TMEM259, MRPL33, DOCK1, SPIRE1, PSEN1, SPINK5, RELN, DAG1, CUZD1, MTA2, OPRM1, SFRP1, ALPK1, TBC1D20, VCP, NDUFB4, RASA4B, UNC93B1, PYCARD, CCSAP, HPSE, PRKACG, RPLP2, DDR1, FLOT2, DDC, KNSTRN, UBE2K, PRKRA, CLSPN, PAK1, TCF7, TRIM8, LRIF1, RAPGEF1, SPO11, IL22RA2, GNPTG, CNIH3, HGF, KCNK4, SAP18, LDLRAP1, IFNW1, TKTL1, NUPR1, WNT3A, SEMA3D, IRS4, CCL11, MIB1, HLA-G, HIF1A, ASPM, DEFB105B, NRXN3, NEURL1B, ICAM1, SLC32A1, AKAP1, PYGM, SLC41A2, GEMIN5, KLHL10, P2RY2, GRM7, SLC25A51, RGN, STK17A, COL4A3, PIWIL1, NPB, CRHR2, SNCA, NANOG, SEMA4C, RAVER2, NEO1, NELL1, GABRD, TBC1D30, RAMP1, IFNA17, WNT10A, NLE1, IRF8, DAPK3, TRADD, DUOXA1, LHX4, RXFP2, OR6N2, DACT3, SREBF2, CLDN20, SLC25A38, SBNO2, TBX18, WWP1, IL22, CA5A, PSMC6, ACSL4, TOB1, IL1B, CCL26, PHACTR4, ABCB11, SYNRG, SC5D, CYP7A1, CUL3, NT5C1A, GBX2, BAD, UCN2, OBSL1, CRIPTO, NCAPG, FBH1, CDC37, FLT4, EGR2, PRKD1, SCARB1, HOXA2, GJB2, ASIP
Column: pone.0200003.s006.txt--Unnamed_826

Genes (175): CALM2, ARL6IP5, B3GALT6, SKAP1, PPP1R9B, TNFRSF25, WNT5A, SLC39A5, TESC, PPARGC1A, CDK2AP1, RCC1L, SPATA25, GABRG2, UBXN1, RAVER1, DUSP10, NEFL, SYT2, RAPGEF5, MON1A, ZRANB1, ATP6V1C2, PRKAR1A, COX5B, PRKDC, TCF7L2, MYO6, BCAP31, CUL2, CTR9, P4HB, GHRL, EZR, MAP3K7CL, ABCA7, EDEM2, FAAH, TBC1D15, SAA2, MRPL36, S100B, PSMG2, CEP72, CHMP2A, TCIRG1, KLF16, NPPA, AMTN, EMP2, ING5, ZNF268, NRAS, IFI16, SHH, NR1D2, TP53, EFNA5, ZNF638, OR13C4, SLC4A8, TIMP3, NEU3, GCN1, GUCA1C, SLFN11, JSRP1, NEK9, PPP2R2D, GPRC5A, FGF5, TNKS, WDTC1, GPR173, SHC3, IL4, PHF8, MTRF1L, DLG2, BATF, RBKS, TSPAN5, STARD13, FAS, ACTR2, CLN3, DDX3X, FOXD1, AGBL1, MT3, HS3ST5, HSPA1L, OPRD1, OPN1MW, HMOX1, LILRA1, RPS4Y1, TSPAN4, STC2, RAPGEF1, ACACA, AURKB, RGS14, PLEKHO1, TENM4, MYH6, RARG, SLK, RORC, SLC26A5, CLC, IL23R, PIH1D1, TNN, NID1, PPP4R4, SIX2, HADHA, JAM2, RPL38, NRG3, HDAC5, GBP3, MKKS, IMPACT, DAG1, SOSTDC1, GCC2, SLC24A4, GATA1, SIPA1L3, PDGFB, TOP2B, TYK2, RAB1B, SRGAP2, ADNP, EFEMP1, SLCO1B3, OR10AG1, CHN1, SLC5A5, RHOQ, KDM3A, KSR2, SEC16B, CTNNB1, PLK5, KCNJ4, UXS1, PADI4, TCTN1, DYNC1H1, TRIM24, TAF4B, APBB2, MRPS2, TBX3, KSR1, LPL, DPYSL2, NUP214, SERPINE2, CDKN2B, TAF9B, IL22RA2, TNNC1, DAB2, CHAF1A, OR14A16, CRY1, PAX7, GDAP1, CX3CR1, THNSL1
Column: pone.0200003.s006.txt--Unnamed_827

Genes (175): CDKL3, HSP90AA1, CLCN3, RARG, PLK1, C4BPB, AP1G1, CALM3, GSK3A, FBXO4, DYNLL1, RASGRP1, ACIN1, SPTA1, CD177, GLI3, WNK3, OR13H1, S100A12, CHST15, LATS1, PELI3, EZH2, CD46, SCNN1A, SSTR4, QDPR, MYO7A, TAS2R4, HSPA2, SMC1A, GRIN1, STC1, C2, PSMB7, MOS, CUL1, PIM3, NQO2, RBKS, DEFB112, FUT1, CANT1, ESR2, BCL11B, APLN, GHR, PRKN, SERINC2, GPLD1, ADPRM, FGA, FXYD3, SSTR1, FLCN, CXADR, KAT6B, XDH, EAPP, CCNY, SH3RF2, PAN2, PHB1, CRABP2, COL3A1, ARL2BP, ERFE, NUAK2, VAMP2, SLC10A3, NUP93, HOXD3, GLRB, MARF1, PSTPIP2, VAC14, RAB11FIP5, CHRNB1, IDH1, UBAC2, SYNGAP1, TBX1, ILF3, PANK1, CARD9, HLA-DQB2, PCLO, PICK1, CLCF1, LYPLA2, NPY1R, ST8SIA4, ZNF189, BIRC5, LTB4R2, BRCA1, ERRFI1, KLHDC3, BCL9L, MAPK8, PHAX, SLC12A5, DMP1, DBNL, ERN1, DNAAF6, RAB35, TNFRSF14, HRNR, BARHL2, BPNT1, YES1, NRCAM, NCOR2, DHDDS, PTGER4, HRAS, SRCIN1, INPP1, SOCS3, LIFR, ANKZF1, PHF19, HOXD10, KCTD15, BCL2, CCL7, PEX7, RBM4B, FBN1, METTL3, ITPR3, ZFYVE21, ITGA3, JMY, TRIM6, STRN3, PHLDB2, AKR1B1, TNFRSF9, RAB10, SOX21, PNP, PRPH, TBC1D22B, TRAF6, MEAF6, DHRS3, PLN, RHOT1, SERPINF2, KCNC2, INSM1, IFNL1, MAMSTR, SNTG2, SIK1, CCNE1, DCXR, OR14J1, PDE6G, GNAO1, TTLL5, CCHCR1, HAP1, GDF15, SLC18A2, CBLL1, PPARG, UGCG, NPHP1, ADAMTS12, LARS2, IL10, SF3B1
Column: pone.0200003.s006.txt--Unnamed_828

Genes (169): DEFA1B, CDKN2D, PAPSS1, EIF4A2, PLA2G3, CHST4, GBP2, MRPS9, MYF5, HSPG2, CDIPT, MAPK6, AKIRIN2, DYNLL2, TAOK2, MUC13, KLF15, SERPINA6, BMAL1, CCL3, TAL1, LRRK2, TDP2, HELT, GDF7, SPATA31A7, SYT6, CADPS2, NCR2, SFRP4, RECQL5, TNC, STRN3, RCC2, COL7A1, STARD13, PFKL, MRPS10, ANGPTL2, AADAT, IL1R1, AMTN, AVPR1A, CNOT12, DTYMK, MSLN, TRIM59, MYBBP1A, TBP, PPP3CA, ARSB, NSG2, WNT7B, SIX4, AFMID, TAS1R2, OXTR, CLEC1B, AHI1, IL3, CD74, GGTA1, TCHP, DOCK8, BTRC, WNT1, RPS14, STXBP5L, IHO1, SFXN5, SYNM, FGF2, DTX3L, SMN1, SLC6A12, AK4, OR4E2, HUS1, DEGS1, ADRA2A, HDAC6, GHRL, MMP3, PDSS1, LRP8, IPMK, PTTG1, MESP1, PIP5K1B, CD247, VTI1A, PHB1, ATP6V1C1, WDR19, CPLX2, SLC25A30, DNAJC14, TSC22D3, CHMP4A, GFI1B, WNT3A, PSMC2, SYVN1, OR14L1, NEK11, PSME3, KCNJ11, FNIP1, APRT, ACTN2, ARG1, CSF1R, RP1L1, ADCY3, P2RX1, NLGN4X, PHETA2, GGCT, KIR2DL1, PLA2G10, NDUFAF8, PRPF8, APOB, MYADM, LHX1, ERLEC1, SPG21, NFKB2, NGFR, CPLANE1, LOXL1, RIOX1, EPYC, CHRNA1, KMT2E, OR52B6, ATP2B2, DDX50, BTG2, CXCL2, ACAA2, P2RX6, MTA2, PPP1R1A, KIF2B, ADAMTS15, RAB11FIP4, ITGB8, ZBTB20, FLOT1, MTX2, INPP5F, DCPS, CNTN1, PSMA2, PLXNA1, SS18, SOX9, EIF4A3, RIMS3, TAB3, BACH1, DGKI, SPINK4, LHX5, IGFBP2, SIGLEC15, ARFIP1, WIPF2
Column: pone.0200003.s006.txt--Unnamed_829

Genes (172): NME4, MAPK7, DENND2A, COL2A1, PITPNM3, SLC22A6, B2M, BAK1, ATG5, EPB41L2, BTBD3, BET1, CCNB1IP1, TSC1, PDCD6IP, ECPAS, TRIM14, HDAC6, ADGRG6, MYH9, RIPK1, NRP1, LHX5, RXFP1, GADD45A, ANOS1, MNX1, ATP6V1G3, CAPN3, PF4V1, DCLK1, SSTR4, IFI27, SH3BP2, NKX6-1, BCL6, ANK1, TMOD3, THBS4, LRRC59, TXNDC9, C5AR1, PAPSS2, SUN2, PAX3, NOX1, DNAJC3, MNT, ASL, MRPL12, ORC2, ALDH1A2, PTK2B, UGT2A3, GPR65, DRD2, OR10Q1, PTPRO, TBC1D10C, ABL1, ERH, FAT4, PEX14, OR6K3, PIGC, PTGS2, CLCA2, MAP3K15, SEMA4B, CHD3, ATP5PB, BBS4, HMGCR, GRIP1, KCNJ16, SCAMP5, LUC7L, SRP14, PLXNA4, BRAF, PSMB10, H2BC15, SRPK1, FLOT1, SDK1, PSME3, NME1, ZNF449, GNG7, BMP2, CLEC4E, MTERF3, PI3, REN, MAN2A1, PITX2, SPESP1, TRIB2, IFT57, FBLN5, GATA3, RAD18, ABCA4, GNAS, RNLS, RYR3, OR13A1, F8, PRKRIP1, TAS1R1, DENND3, TNFRSF1A, RUFY3, YES1, PYDC2, CD24, MAML1, EXOSC4, NEURL1, CEBPG, SFRP1, ATP2B2, SIRT1, FNIP2, CLIC6, KIF2B, KLC1, SIVA1, ARHGAP40, CCL3L1, CEBPB, PSMB2, ITGB6, PSMD6, ERP29, MECP2, SYK, TINF2, KIF20B, SCX, FGF19, ATP23, CELSR1, SPG11, TMEM119, SLX4, TRAF3, ASIC3, GDF2, ABL2, ERBB4, STK3, SYVN1, TRIM63, GHRL, IL15RA, PEPD, AVP, ITPRID1, APOBR, RGL2, OR7D4, TNFRSF10A, DCAF13, MSRA, RBBP6, TSPAN5, STAB2, BLVRB, GCLM, HLA-DRB1, INHA
Column: pone.0200003.s006.txt--Unnamed_830

Genes (172): PLA2G3, PFN1, H4C2, RPS29, KAT5, WDR35, NOS2, PDCD5, PIGN, OR13H1, FOXP3, LMOD1, PSAT1, XDH, TGS1, CDK7, ITGB5, CATSPERG, CYP1A1, RPS23, BCL2L12, MRPL3, KCNB2, RS1, EXOC6, SEMA3E, ING4, RCBTB1, LRRC47, CTR9, RGS10, CAV1, TAS1R1, SPSB2, PSMB7, ZC3H12A, ERN2, OR52N4, KLHL33, ARRB1, CCL21, CLEC4E, ITCH, E2F7, IL20RA, MASTL, WWP2, ATP6V0B, EEF1A2, MASP1, AGTR1, SPTY2D1, IDE, ESR2, LRP2, PASK, PIK3AP1, PRKAR1A, CST4, PHOX2B, NTSR1, TK1, NOTUM, UPB1, NBN, SDF2L1, ABCA4, TSC1, SCYL1, SPPL2B, CBX2, MBTPS2, FBLN5, AURKB, SEC24B, SCARB1, CDH13, JUP, FGB, N4BP2L2, NDFIP2, GLRX5, PIEZO1, NAAA, DCP1A, TUBGCP6, NCBP1, SSC5D, VEGFA, HOXA3, SLC8A2, TRAP1, ETS1, SNX31, DEFB1, LMTK3, BIRC2, APC2, HASPIN, IL19, PTX3, TMEM64, RASAL2, LOC102724197, CNTF, DDX42, EEF1G, POU4F3, CEP43, IFT74, BMP8B, ACTN4, BAK1, SSTR2, PAK3, H3-3B, CLIC5, PIK3R1, CACNA1F, RNF168, FOXO3, ADCY6, NCOA3, PODXL, BCL2L1, HSPD1, SOX12, RASA3, CD36, ZNF605, PIKFYVE, WRNIP1, CECR2, MRPL45, SRPK2, AP3B1, IL26, MSX1, GNAS, SLC44A5, PRM2, NKD2, MAOA, IRS1, TSEN34, MSH2, PSMD14, PRKACA, BCL10, KIF13B, IFITM1, RABGEF1, RB1, AZIN1, GRIA1, CACNG5, FFAR3, POLR2B, SGK1, EPHA2, MAPK8, NDUFA9, OR2A12, RRN3, OR5AC2, ZKSCAN3, EIF2D, IL10, VANGL2, USP47, RAPGEF5, SCIN
Column: pone.0200003.s006.txt--Unnamed_831

Genes (167): KITLG, ELL, MAP3K13, NCAM1, PLXNB2, OXT, SLC2A2, HMGB3, CHST5, VPS39, KLHL21, HSPB2, PTRH2, DVL3, EGLN1, MAOB, AMT, MDK, ADCY4, ILK, GPD2, ARF3, GLP1R, LEP, LTA4H, TRMT10C, CDC27, ACTA1, BEST4, COL17A1, CDC25A, TRIP12, OR4F17, HCST, CYP2C19, CHERP, LHB, ARHGEF26, KCNN4, BCL11B, SCN1B, LBP, RAF1, STX10, AP1S3, TSC22D3, PSMB10, NPFFR2, ATP7B, CDC20, LILRA4, MIGA2, ARL8B, STON2, ADSL, MIF, GADD45G, RAB13, CAP2, TLR2, PDGFB, CKMT1B, MICALL1, CNP, SEMA3E, BRCA1, FBH1, POLR2H, LRRC15, RGS9, ITGA5, SMAD1, RSPH1, FLOT1, MOCS1, NLRC4, HTR2B, LRRC8D, DISC1, SLC10A6, WASF3, NRP1, CEBPA, FOXF2, SHISA3, CNDP2, CHMP4B, NPHS2, CRTAM, RAB21, ALG3, VMP1, CCT6A, ESM1, TOP2B, IL10, C5AR2, GIP, CFI, KRT13, FMOD, RHO, IL11, NPC1, GABRB2, BCL2, G6PD, FLOT2, F2, NOX4, CTSL, DSCAM, CSF1R, MAPK6, ITGA2B, SERPINB5, STK11, PRKACA, MAPK1, UBB, LIG4, TEN1, VAPA, SIN3A, TLK1, MAP4K1, CEP250, CPOX, RAE1, RPL26L1, KNCN, TGFB1, ANKRD17, EBI3, RHOQ, TBC1D1, ADCY6, PON1, ROCK2, ALDH1A2, ARID1A, PRDM9, CRHR2, ZCRB1, FGFR3, CCR6, ABCB4, NR4A2, ZNF425, SLC25A27, SLC8A3, HOXC5, CLTA, APOL1, PEX19, MAP3K7, GNB5, KCNE4, RPL27, CBL, ATP4A, ITGA3, DOCK4, UQCRB, MAF1, HES1, BRSK2
Column: pone.0200003.s006.txt--Unnamed_832

Genes (171): GFER, USP32, SMPD2, NCOR2, PLAG1, PIK3R2, RB1, KLHL24, TGOLN2, ABCC2, LRRK2, FFAR3, MR1, CASP1, MAP4K4, CASP4, FGF8, EPYC, CRYAB, CAMK2B, ANXA1, SORL1, RENBP, NFE2L1, RHOG, CTSC, PPP2R1A, KCNQ1, ABL2, PKN2, GRHL3, BMP5, CATSPER4, CDKL5, PLEKHB2, PAK1, OR8H3, CSF2RB, RGS2, ARX, RAB42, PPP1R1C, PAX6, ETF1, KRT4, GCNT1, CD24, MOXD1, ZNF583, TERT, ZYX, PIK3CG, ATP6V0A4, RUNDC3A, CRH, PLA2G6, LYN, SLX1B, RAB4B, GLRB, GPR68, STIM1, BCL10, SYNE2, NCAN, ZDHHC13, CORO7, KYNU, GAS2, TUSC2, PLXNA2, RXRA, OTC, MMP24, TRAT1, S100A6, PRLR, PRKCD, FKBP1A, FCGR3A, WNT2, FZR1, TST, FLOT2, IFI6, NFIB, STOML2, GTF2A2, IGBP1, LTC4S, BARX2, SNAPIN, FAP, PON3, TSG101, TTLL2, HINT1, ANKRA2, HDAC10, MED16, CALCOCO1, NPFFR2, ACTR8, CNTRL, SGSM3, TTC28, PEF1, WEE2, WLS, POU3F1, OSCAR, ADGRA2, SLC27A4, AMBN, CNIH2, GLIPR2, ATG5, DIABLO, OR5T2, JAK2, ATP6V0D1, OR4E1, SERP1, RGL1, SPTB, SORBS1, CTR9, ORAI1, YWHAG, UBA3, COL18A1, BTK, EIF4E, FYN, CSPG4, PPBP, SLC5A4, TRIM32, PRMT1, CBX2, CBX5, CNOT1, EEF2, ATP2B2, E2F4, ADCY6, RBM4B, PICALM, ABCA1, CD28, COPB2, APRT, VRK2, PLPP2, PTPRO, ALDH3A1, SUV39H2, IRGM, FES, OR11H12, TNFAIP1, CLCNKB, HERC2, STX4, LY75, LDHC, TRPM1, TRIM28, ARHGAP22, BLVRA, MGRN1
Column: pone.0200003.s006.txt--Unnamed_833

Genes (171): P2RY2, GDF15, SOX4, TRPM7, UQCC3, TNS3, OSTM1, LIPC, FYCO1, CITED1, SH3TC2, HSPA9, FER, ABCC8, BCR, RAB3B, FRS3, EGLN1, HERC4, GLRA1, ID2, CREB1, HCN4, SYPL1, ACTR3, FRS2, P2RX1, COG7, FPR1, DPF3, RGL1, SLC9B2, RAMP2, TNFRSF21, ANK2, TTC3, RPL38, HMX3, RND1, CFAP70, SELL, TIMM21, TBX5, EZH2, CLU, ATP7A, SRSF11, RAB11A, CASP12, SKA1, PPARD, RB1, KIF3A, CLPTM1, TERF2IP, SELENOI, SELPLG, TRIM6, FAT4, DPEP1, MECP2, FGFR3, SLC25A14, HIPK1, AK9, MITD1, SELENOK, APOBEC3H, BCL2L13, PTPRA, MGRN1, OR56B4, SEC24C, GPR15, SRRT, STAT5B, DEFA3, SMG6, IFNA16, G2E3, STX6, TRIM60, CD74, F2, PLCH1, DLG3, TRIM62, ACTA1, PHKG2, C1QTNF2, UBE2I, DUSP21, RBPJ, ARNT, PPP3CC, BIRC3, GPLD1, RPS6KA6, TBC1D25, PIK3R3, ERBB2, SLC2A4, ANP32B, MIA2, MALT1, FFAR2, STAR, MAPKAPK5, ICAM3, ILF3, DRD1, GLI3, TBC1D2B, DENND5B, ADIPOQ, MAP1A, CHIT1, RAB35, RS1, SATB1, PRF1, CHRNA7, ATP12A, PDCD5, NFIB, KRTAP4-3, HOOK1, OR12D3, DDR2, STX3, DAD1, LGR5, AMOTL1, PTAFR, SFRP1, BCL2L1, GPD1L, ZFPM1, SPINK5, G6PC1, LCP1, SPRY2, IFNA6, NIPSNAP2, ZNF746, OR4A15, MARK2, DRD4, FGF4, DYNC2H1, RAP1A, TLR5, NGFR, CD34, MAPKAP1, CDH18, EDN1, OFD1, MRGBP, ZNF750, ALOXE3, LMCD1, ARHGAP45, ZFHX3, OR4K15, DLG1, SLC31A2, H3C12, TRIM28, RPS19, TP73
Column: pone.0200003.s006.txt--Unnamed_834

Genes (173): NDST1, FKBP4, VPS4A, PGF, PTPRU, CCT4, NAP1L1, HPX, PSMC3, STOX1, BID, GABARAPL1, AREG, NCOA2, DRD4, SIDT1, DRD2, H4C5, STX3, RXRB, POP5, PLA2G2A, SBDS, STXBP5, PEX3, BIRC6, EP300, STAT6, ATP6V0D1, USP28, FGF8, APP, HCST, NOXA1, RPS19, DLG1, MTA2, SLC41A1, IFNG, NOX4, AXIN1, CRTC2, LRRK2, NR2F1, CXCL16, POLR1E, ODAM, PAK3, CNTRL, GPAT4, IL3, LMO4, CACNG7, MRGBP, SDCBP, SYT11, HCAR3, OR10P1, PSMD14, BUD31, ZNF598, PPP6R3, CYTL1, PIGY, TNF, HUS1, TOR1AIP2, KNDC1, FER, NCK1, NPR3, DMRT3, GRIN1, GPR12, INHBB, CORO1C, KDM2B, NDUFC2, PKP2, APOC3, PRKCA, SPRED1, NOP14, ZP3, PADI2, PREX1, MAPK8IP2, CTSZ, CEBPG, DCDC2, SMAD4, CD38, RFXANK, DEFB108B, GNB4, FBXO31, GIGYF2, ARF4, IL18, STK32B, HMOX2, AMDHD2, RDH13, KCNJ14, NFE2L2, HELLS, CDC45, ATF2, POR, IFNLR1, DSEL, THBS1, CGAS, SPMIP6, PML, TMEM138, CXCR4, IL2RA, OR8J3, AGBL2, FGF20, RNF113A, PLK4, MUL1, EXPH5, HMG20B, EIF4A3, RBFOX2, CYP51A1, HNRNPK, NSF, NOL8, CCL28, FSTL3, BANK1, DHX36, COPS5, SHMT1, OR7G2, PAF1, BDH2, DDX3X, ERBB3, FOXP3, PSMA8, PLA2G4B, SEC24D, MADD, NUP54, DIAPH1, IKBKG, GGH, LIMS1, PPIB, ZDHHC14, TMED2, IDS, FOXA2, MTA1, RPL36A, EIF4ENIF1, MFSD8, PCNT, SUFU, ROS1, TBC1D4, HDHD5, PCARE, UBE2D3, GJA1, PIP4K2B, MYH2, ALK
Column: pone.0200003.s006.txt--Unnamed_835

Genes (171): TNPO2, FAM156A, ZMAT1, SLC46A1, IKBKG, CUL1, ITPR3, TFR2, CASP4, SLC36A4, DOK5, NLRP6, F11R, ARID1A, RPL35, CD34, CD80, NR4A3, PGLYRP4, RAP1A, HAVCR2, ACKR5, FGF22, IFITM1, ITGAV, NOTCH1, LCP2, DRD3, THRA, WHR1, OR51G2, SLC27A4, TSHR, AMIGO3, CEP290, CAMK2B, HPS4, PDX1, TNRC18, APOA4, TMEM127, DDX51, MPP1, ADAM8, PSEN2, DBNDD2, PIK3R2, DLG5, LAIR2, RAD21, NPHP1, ALOX5, MSX2, CDKN1B, SYT8, ADNP, GRINA, ZNF580, LHX6, HK1, PLA1A, CLN8, PHF5A, CEBPG, RPL37A, CYBA, TBC1D26, ESR2, WWC2, CDH13, ARPC3, PENK, GATA3, OR52N1, SPATA20, JAK1, ADCY4, WWOX, PROS1, FOXH1, VCX3A, RPL19, SESN2, BMPR1A, ARL2, PDK4, MAP3K3, PRKN, PPP1R2C, MSLN, FTMT, PNPO, TBC1D22A, LILRB1, NKAP, SLC22A3, SH2B2, LHX9, ADGRB3, FBN1, ACTN3, TRIM63, SLC25A5, PRMT1, CDC42EP4, RPS5, GPI, APOE, UTP14C, CALU, OR4D9, ACTB, IL6, UBE4B, COPZ1, FGF20, EMP2, GOT2, EPHA10, LSM14A, CEP20, ACER2, SKI, UNKL, CEP57L1, NUSAP1, DLL3, CEBPB, RNF168, OR5H14, ATP1B1, DRC4, TNF, SH3GLB1, NME8, C3AR1, TARDBP, ACSL4, RNF128, PRKAA2, MMAA, TRIM59, PLEKHF1, TRPM3, CLCA4, SYT12, PTGIS, SERPINA11, IFT74, ZFAT, OGDH, HTR2C, CASP14, ATP6AP1, RAMP2, NTN1, NOS1AP, SET, BBS2, CCND1, GRK7, TAF1D, DUX4, USP22, SLC44A3, THOC5, RND3, ENDOG, PIK3C2B, BMX, IGF1
Column: pone.0200003.s006.txt--Unnamed_836

Genes (171): POLR2C, RAD51B, PSMA4, OVOL2, CAMSAP1, MAGEA2, LEMD3, ACTR3C, SECISBP2, E2F4, ITPR3, HEATR1, EGR1, TSPAN31, ZNF90, EDNRA, PTGFR, GABPB2, MAP3K2, IFNE, MAP2K4, ACTN3, C1QBP, GNG12, BOD1, CMKLR1, TMSB15B, LIMK1, PI4K2B, CXCL12, SRGAP2, AJUBA, TMEM106B, ALOX15B, COL6A3, SRCIN1, DLG4, HERC2, FRS2, LRRC4, AHCYL1, ATP6V1E2, NHERF1, PRKD2, PRDX1, SKOR2, HS3ST5, CCL21, AMBN, CASP3, ARHGEF10, PRRC2C, SMARCC1, IL1RAP, CRY1, KLB, NUAK2, PKD1, NUDT1, BRDT, CALM1, BIRC7, OR51E2, KCTD21, ABCG5, PHLDB2, MUTYH, PRDX4, ABCA4, RPS27, SOAT2, CASP8, HSD17B4, AZU1, SGSH, TRIM67, KALRN, SH3BP4, HMGA2, SOD2, RHBDL1, KLHL4, SKAP1, DNAJC5, ABI3, TFAP2D, ACKR3, CDK5RAP3, CDK11A, CAV2, VAV1, IL21, GP1BA, BCL11B, NUP54, HBE1, EMP2, TNR, SLC30A8, GIPC1, PAF1, OMP, HIP1, PENK, GNB5, DNA2, FGFR2, DKK1, KIF16B, SPTB, NR6A1, ID4, STK3, PIAS1, LIPC, MBP, SYNGR1, AK2, STX1A, APBB1IP, GABRB2, SSTR2, BTAF1, RUFY3, TRPM8, HEY1, LHX1, AGT, MARCKS, TBL2, MIA, AGPAT1, SIX1, IL12B, ADCYAP1R1, PSMC1, WASF1, S100B, DMRT1, KATNB1, TMED9, CCKAR, TSLP, PLA2G1B, PROC, FZD7, IFT20, ARHGDIB, SLC22A12, UQCRC2, PECR, SUPT3H, ERMP1, ENPP2, ERP29, ENPEP, CCL15, KLHL31, HMGB1, TCTN1, MRPL51, ESM1, GATA1, SDR16C5, PTN, MUC17, SPATA22, SRMS, EIF2B1, FANCD2, MKI67
Column: pone.0200003.s006.txt--Unnamed_837

Genes (167): CD24, MTMR3, RTN4RL2, TBC1D26, SRPX, PML, MDC1, ADAMTS1, RPL7L1, SLC26A5, TNK2, MVK, UMPS, ITGA2, OR5C1, GNB3, FSCN1, PTPRJ, RAB11FIP2, ATP2B2, PAX4, GRIN2A, CARTPT, S100A1, MAP3K4, NDUFA1, TBX3, COLEC12, RUMY1, STOM, PNPT1, KIF27, ABR, MAGED1, PDE4D, RPS6KA2, NFATC1, DYNC2I2, GBA1, HMGB2, STK11, PLA2G6, ICAM1, PLA2G1B, ADO, F11R, MRPL16, PI4K2B, PHB1, ATP5PD, EEPD1, CFAP74, S100A8, ATP6V1E2, SFRP1, PDE6C, IMP4, DIAPH1, SOX8, ITGB1, JAG2, RAD51, SERPINB10, HSPA5, COASY, ATP1A2, PRPSAP2, USP9Y, FN3K, TNFRSF13C, PTPRS, MTOR, GREM1, MKKS, HOXA3, HTR3E, IGSF9, GPRC5B, OR2H1, CKAP4, TADA3, TNIK, CLDN14, THRB, KATNB1, ABCC11, LACRT, RHBDF1, S100A9, ADGRG4, SLC48A1, ZNF146, SLC37A4, TRAM2, EML1, SLC11A2, CUL7, NGF, SURF1, PIGP, EP300, ABCB1, DOK7, CTSF, WNK3, NCAN, SESN2, LPAR1, ANKRD17, ERP29, BCAR1, SSX2IP, FITM1, GPC1, TRAF7, PRP4K, UBE2W, GPR37, UPRT, IPO7, APC, CEP126, OASL, CD28, ERCC6L2, VRK2, FOXL2, EZR, TRIM22, PTPN23, PRAMEF19, PTPRN, DIRAS2, ZNF830, ARHGAP27, LEP, GRM6, AGTPBP1, MAGI2, KAT2B, NKX2-8, CHRNB2, TULP1, SF3B6, BCL2L10, ANKS4B, RARG, CXCL8, RGPD6, MED13, HCN3, BCAT1, OR10K1, PRAME, SUV39H1, ANGPTL3, CPEB1, RPL21, OR4P4, CNOT9, LARGE1, HOXB8, CLEC3B, SPRY2, RNF34, NTRK1, CSHL1
Column: pone.0200003.s006.txt--Unnamed_838

Genes (168): NUDT7, EME1, KCNA1, RBCK1, IRS1, GAPVD1, KCNK7, NDUFB1, DERL2, OR51I2, NCK2, THBS1, HSPA5, SOCS1, SIRPG, CASP8, RFTN1, HCK, ATP1A1, OR7C1, IL12A, NTS, OR4C16, TBXT, DARS2, DAGLA, ACADL, ODF2, RAD54L, ANGPT2, KCNN3, BMP10, OR4Q3, SLC25A22, SCLT1, ATP5MC2, SLC1A1, TRPV1, HAND2, ACKR3, ZDHHC12, IPMK, MLH1, CEP72, LPP, UHMK1, RETN, EIF4H, LILRA1, HOXC9, MYL2, NADK, MYORG, KPNA7, PDGFB, BCAP31, ITPKB, ACTL6A, ALDH7A1, LSM4, CLSTN2, UCHL1, LMO3, PIK3CA, ETFB, LRP5, CALM2, GBP5, SNX3, STK3, APOA1, FES, COX6B1, KCNH8, SPO11, HORMAD1, RORB, RASGRP2, RYR1, PPARGC1A, TBC1D4, MRAP, WWP2, S100A8, PROS1, KRTAP9-3, RNF103, LGI3, OR4C15, PIK3R6, IMPACT, MLXIPL, MEGF10, PRKACA, RACGAP1, NCKAP1L, UGT8, TELO2, OSR1, FCER1A, GLG1, PLCE1, CLMN, PID1, SNX18, ZBTB20, BCLAF1, HMBS, MYBL2, GNPTAB, H2BC5, FSCN3, TMEM38A, ZC3HAV1, EDN1, ZNF254, CX3CL1, NLRP3, MAD1L1, PTGS2, IQGAP3, WNT4, TLR2, VIL1, CIB1, TGM2, COX5B, PTPN6, CACNA1A, TLCD3B, HGF, PDGFRB, PUF60, WNT10A, TTBK1, C2CD3, TTN, RBP3, ST8SIA1, TNFRSF10B, CDK2, P4HA3, CASP3, RAD23B, CELA2A, SRA1, TRIM21, MC5R, INSR, CAMKK1, NCOA1, VAMP8, GTPBP1, TUSC3, HIVEP2, USP36, JAKMIP2, OCRL, TEX12, TUBGCP6, MAPRE3, GRIP1, ATF3, LMAN2L, ATXN7L3, LDLRAD4, PLSCR1, SEC61B
Column: pone.0200003.s006.txt--Unnamed_839

Genes (167): WNT11, OR7A10, LHX1, ASH2L, THRA, MRPL44, MUC20, MOCS3, RPS27A, AP2M1, GIPC1, TMEM120B, CXCL16, AR, NRN1L, APOB, MYLK3, MDM4, TSNAXIP1, EFNA3, S100A7, PIH1D1, S100A6, IFIT3, LFNG, HNF4A, ALX1, PKD1L3, MIEF1, SOCS5, C1QB, CCL7, OR5L1, VAMP2, ISG15, ADAMTS18, CHRNB4, GTSE1, PLB1, KLHL13, GPS2, OR4A5, MAGEA2B, PDLIM2, CBX7, NDUFS4, IL3RA, TAT, WWOX, USP14, ENPP1, THOC7, UXT, NPEPPS, PSMB8, KIF13A, DLD, FAP, HBEGF, ROCK2, CXCL10, RGS4, TFAP2A, PYDC1, DAB1, C1RL, PLA2G4C, HSPB6, ABAT, RTTN, RAB3GAP1, PKP1, PLSCR1, PDS5A, SEMA4D, PRCP, RARRES2, KRR1, SPPL2A, OGG1, DYNLL1, KBTBD7, NOCT, COG5, HSPA1A, IGHMBP2, DDR2, MICAL1, MAGED1, HUNK, CTSV, BUB3, PSD2, STK17B, CTNNA1, CX3CR1, ILF3, RPN2, SHCBP1L, OR52P1, AK4, CASP8, INSR, AGER, ACTN2, SNTB2, PLD6, VPS35, HPGD, TRIB3, H2AX, WDR45B, HOXA2, CPTP, BRCA1, HEXB, FN1, LHX9, ZPBP2, SEMA4A, FIGNL1, OPALIN, NDUFB6, BABAM2, IREB2, EIF1B, FOXE1, CXCL6, YBX1, PALM3, RPLP2, FGFR2, KRT1, P2RX7, RBX1, AP1M2, WNT5B, SLC3A2, IFNA5, MMAA, STAG2, PIK3CA, HYAL2, SFPQ, SEMA3B, WASHC2C, SEMA3C, PLAU, MMRN2, PRNP, KCNK10, RB1, PJA2, PLK2, PRKRA, FZD3, OR2AE1, ARHGAP36, WDR93, HEXA, ZFAND5, PTGDS, ZFYVE27, E2F4, MSGN1, ENY2, PEX19
Column: pone.0200003.s006.txt--Unnamed_840

Genes (165): CCL19, UGT1A1, NKX2-5, GPR83, IKBKB, RNF44, HIPK1, CXCL12, ATP6V0A4, LRIG3, VAV2, OSBPL8, TLK1, THPO, UBE2B, EXT2, CEPT1, NKX2-2, UQCRC1, RAB6B, TWIST1, NCOA2, SLC33A1, TP73, NKAP, ZW10, CEBPA, CDC50A, PLA2G2F, RILPL1, KRT8, CALR, TRPC4AP, DPP6, LEFTY1, ADAM10, OR2T3, DEFB104B, DDX17, IRS2, ASZ1, FOXA2, ACOT9, CASP4, IRS1, NELFE, DUSP3, KIF7, IL2, E2F2, USP4, AICDA, OR4X1, CDK11A, ACAP1, VPS18, SAA1, UPF1, IL10, ZFHX3, STXBP5, PLD3, LINGO2, ISG15, OR4A16, ABL1, ZNF219, GATC, DNAAF3, PIK3CA, ANAPC7, LRRTM2, PTPRF, GADD45A, MTOR, LSM4, CBX7, OXT, SLCO3A1, ZNF488, IFNG, NOS1, GFOD1, RIPK1, RITA1, MLLT3, CTR9, MAK, LY96, TRAF2, AP1S2, VAMP3, BDH1, CAD, CDC14B, CLOCK, PKD1L3, PSD, OR2T29, EGF, APLF, HSD3B1, ADCY5, NDUFB2, H3C14, CIMAP2, IRAK4, LEPROT, SUFU, DLG1, BAX, CXCL10, SIX4, RAPGEF1, IL1B, CTNNB1, CBR4, CLEC4D, ZYX, OR1S2, VPS36, GABRG3, TRIM28, TNFAIP3, GRM7, PLSCR1, FEZ2, STK11, WFDC2, KDM6A, CHST9, SOAT2, RAB6C, PARK7, RPS18, AKAP8, AGER, PCSK1N, ABCA12, VDR, VSIG1, H2BC12L, RRP1B, NIP7, SRGAP1, STAG3, SELP, TMEM203, POSTN, LRP5, RAB7A, SPTAN1, SLC9A7, CACUL1, CARD9, POR, C2CD3, ZNF493, PCNA, SEC16B, HHEX, SMAD3, CCR3, ALDH8A1, LEP
Column: pone.0200003.s006.txt--Unnamed_841

Genes (165): TRIM8, PPP1R15A, NR2E3, DNMT3B, UBA52, MAN2A2, IRF8, SOD2, SYT14, NRARP, SELENOS, PTPRC, HSPA8, FABP3, P2RY4, BTRC, NOS1AP, VPS26B, ORC4, PTN, DLX1, OR4A15, STX3, AURKB, GOT2, DAG1, TUBGCP4, TBC1D25, POLR2I, MYO1G, OR4K1, TTC21A, HDC, SMYD3, DMGDH, APOE, PDE4D, NHEJ1, GABRR3, BACE1, ITGA6, BRD1, ADRA1A, GOLT1B, RBM4, IL18, ADCY2, RAD9B, ATP6AP1, PRKAR2A, FZD1, ITGB5, PPM1A, CDKL3, SUMF2, DPYSL5, PITX2, TMED10, NLK, GNRHR, SCN11A, CHRNA3, SIPA1L3, CCT3, RPL7, LILRA2, RNF40, SLC6A8, PDGFA, SH3GLB1, NEUROD1, LMX1A, OR4K17, RASL10B, PSIP1, COMP, CCSAP, H3-5, CPO, NUP210, SLC27A6, NCAPD3, BAHD1, BAIAP2, GNA15, MGST1, SLC39A4, SNCA, CASP14, USP42, BMP6, SLC2A2, HTR3E, TMEM8B, EGF, NLE1, KRT8, CAMK4, VRK1, PTCH2, GUCY2F, NET1, OAT, APOD, CBL, OR2A4, IQSEC2, RAB34, TNFRSF11B, SIX3, CD55, SALL1, STAB1, ASB9, GSTZ1, INHBC, CALR, H1-2, IL2, CEBPB, YES1, NEU2, CLCN5, CBX8, CLASP2, ARHGEF2, PARD6B, SBK3, EYA1, USP15, SNX3, PRKACA, EFR3A, CD3E, MKKS, APOC4, PLBD2, CNOT10, ATP5IF1, AUP1, PDE8B, NUDT10, ARHGAP31, BAIAP2L2, MMP2, CEBPA, PTPRM, ATXN3, MBL2, PLA2G4A, PTPRR, SRCAP, NMUR1, OMD, TRIM77, TAP1, RPS4Y1, PRAMEF6, KCNJ15, UBC, MRPL51, COL9A1, ROMO1, FZD7, WNT5A
Column: pone.0200003.s006.txt--Unnamed_842

Paper: PMC6049916 (part 125 of 145)
